Paper: PMC6639539
Gene lists read by software from the paper's tables and supplementary files (Rummagene). Names were converted to human gene symbols, whatever the organism studied; row order is not kept.

Column: 41598_2019_46906_MOESM1_ESM.xlsx-Table_S3-Unnamed_14
Caption: did not sequence SMZL cases or were not published in peer-reviewed journals (Supplementary Table **S1**)  Supplementary Tables
Genes (1223): ABCA13 ABCA3 ABCC1 ABCC12 ABCC2 ABCC3 ABHD11 ABHD17A ACAN ACRBP ACSBG1 ACSL5 ACTG1 ACTL9 ACTN2 ADAM32 ADAMTS15 ADAMTS16 ADAMTS6 ADAMTSL3 ADCY10 ADCY2 ADCY3 ADCY6 ADGRA3 ADGRB3 ADGRL3 ADIPOR2 ADRB1 ADSS1 AFG3L2 AFTPH AGT AGTR1 AHDC1 AHNAK2 AIFM1 AK4 AKAP4 AKAP8 AKR1C2 AKT1 ALMS1 ALS2CL AMER3 AMOTL1 ANGEL1 ANK1 ANKLE2 ANKRD30B ANKRD46 AOC1 APAF1 APOA4 APOA5 ARAP3 ARFGEF3 ARHGAP25 ARHGAP26 ARHGAP32 ARHGAP35 ARHGAP4 ARHGEF26 ARID1A ARID1B ARID2 ARID3A ARID4A ARL16 ARMC12 ARMCX4 ARRDC4 ARSF ARVCF ASB10 ASCC3 ASH1L ASTN2 ASXL1 ASXL3 ATAD2B ATF2 ATM ATP11C ATP1A2 ATP6V1B2 ATR ATXN2L AURKA AURKB AURKC BAHCC1 BCL10 BCL11B BCL6 BCL7A BCOR BIRC2 BIRC3 BLTP1 BMP1 BNIPL BOC BPIFA1 BRAF BRD1 BRD10 BRME1 BRPF1 BRPF3 BRS3 BTBD17 BTG1 BTK BTN2A2 C10orf71 C11orf87 C1QC C1QTNF9B C1R C1RL C2CD3 C2CD5 C3AR1 C5 C6orf62 C8A CABIN1 CABYR CACNA1C CACNA1E CACNA1H CACNA2D1 CACNA2D2 CADPS2 CALCA CAMTA1 CAPN6 CARD11 CASK CASZ1 CBFA2T3 CC2D1A CCDC102B CCDC136 CCDC148 CCDC158 CCND3 CCNF CCNH CCT8L2 CD109 CD14 CD19 CD1D CD22 CD274 CD2AP CD36 CD46 CD55 CD58 CD79A CD93 CDC14B CDC25B CDC27 CDCA2 CDCA8 CDH23 CDH24 CDH26 CDH7 CDHR5 CDK17 CDK5RAP1 CDON CDYL CEACAM19 CEACAM5 CEBPZ CELSR1 CELSR2 CELSR3 CEP126 CEP170 CEP41 CEP57L1 CER1 CERS3 CES5A CFAP47 CFAP77 CFB CFI CFTR CGGBP1 CHCHD2 CHD2 CHEK2 CHL1 CHP2 CIITA CILP CILP2 CIMAP2 CIP2A CLCN2 CLN6 CLPX CNGA4 CNGB3 CNTLN CNTRL COBL COL13A1 COL20A1 COL27A1 COL4A6 COL5A2 COL7A1 COL9A1 CPA1 CPA2 CPA4 CPA5 CPD CPEB3 CPNE2 CPNE5 CPS1 CPSF4 CPXM2 CR1 CR2 CRB2 CREBBP CRIP3 CRLF2 CRTC3 CRYBG3 CSF2RB CSGALNACT1 CSMD1 CSMD2 CSMD3 CSRNP3 CSTA CTIF CTSH CUL1 CUL2 CUL3 CUX2 CXCL8 CXCR4 CYFIP1 DBT DCDC1 DCHS1 DCLK1 DCXR DDB1 DDI1 DDX24 DDX28 DDX60L DEFB114 DENND2A DES DHX38 DIAPH1 DISP1 DLC1 DLG5 DLGAP1 DLL1 DMD DMPK DMXL1 DNAH10 DNAH11 DNAH8 DNM2 DNMT1 DNMT3A DNMT3B DOCK11 DOCK4 DOT1L DPF2 DPP3 DPY19L2 DPYSL4 DRAXIN DRC1 DSP DST DTNB DTX1 DTX2 DTX3L DTX4 DUOX2 DVL1 DVL2 DVL3 DYNC1H1 DYSF DZIP3 ECE2 ECSIT EDARADD EDC4 EDIL3 EDN1 EEA1 EFCAB13 EFHD1 EGFL6 EGFR EGR1 EGR2 EHBP1L1 EHMT2 EIF2D EIF4E3 ELAVL3 ELAVL4 ELF4 ELL ELP2 EMID1 EML1 EML2 EMSY EP300 EPHA2 EPHA7 EPN3 EPPK1 ERBB2 ERBB3 ERCC2 ERCC6L2 ERICH3 ESCO1 ETNPPL ETS1 ETV3 EZH2 F2 FADD FAM117A FAM177A1 FAM180A FAM47B FAM53A FAM76B FANCD2 FAS FASTKD4 FAT1 FAT2 FAT3 FAT4 FBN2 FBRSL1 FBXO10 FBXO11 FBXO30 FBXO44 FBXO6 FERMT3 FGD3 FGF3 FGFR1 FGFR3 FHAD1 FHOD3 FKBP10 FLNA FLNB FLNC FLT1 FMN1 FMNL2 FMO2 FNDC5 FNDC9 FOXO1 FREM2 FSCB FSHR FSTL5 FUBP3 FXR1 FZD3 G6PD GABRA6 GALNT1 GALNT14 GALNTL6 GAS2L3 GC GCC1 GCNA GDNF GFOD2 GJA8 GLA GLG1 GLI2 GLRB GLYR1 GNA13 GNAS GNMT GON4L GPR174 GPR179 GPR31 GPS2 GREB1 GRHL1 GRHL3 GRID2 GRIK4 GRIN2C GRK3 GTF2IRD2B GYPA H1-2 H1-3 H1-4 H1-7 H1-8 H2AC11 H2BC12 H3C7 H4C8 HAS3 HAT1 HBB HCFC1 HDAC10 HDAC2 HDAC4 HDAC5 HDAC6 HDAC7 HDAC9 HDGF HEATR6 HECW1 HERC2 HGF HGFAC HGS HHIP HK3 HLA-B HPGD HPSE HSPB1 HSPG2 HTR1A HTR3D HTR6 HUNK HUWE1 IBTK ICE2 IGDCC4 IGLL5 IGSF9B IKBKB IKZF3 IL1B IL2RG INCENP INO80 INPP5A INPP5D INPPL1 INTS4 INTS9 IPO7 IQGAP1 IQSEC3 IRF3 IRF4 IRF5 IRF6 IRF7 IRF8 IRGC IRS2 ITGA10 ITGA11 ITGA5 ITPR2 ITPR3 ITPRID1 JAG2 JAK1 JAK2 JAK3 JUN KAT6A KAT6B KAT8 KAZN KCNA4 KCNAB3 KCND1 KCNH6 KCNJ3 KCNK16 KCNQ2 KCNU1 KCNV2 KCP KCTD18 KDM2B KDM4A KDM4C KDM5A KDM5C KDR KIAA0232 KIF16B KIF21B KIF5A KIF6 KIT KLF2 KLF6 KLHL1 KLHL32 KLHL6 KLK4 KLRD1 KMT2A KMT2D KMT2E KMT5A KMT5B KNL1 KRABD2 KRAS KREMEN1 KRT18 KRT20 KRT71 KRT83 KRTAP10-4 KRTAP21-1 KRTAP25-1 KRTAP5-1 KRTAP5-2 KRTDAP KSR2 L1CAM L2HGDH LAMA5 LAPTM4B LCN10 LFNG LGR5 LIN28A LLGL1 LMO7 LOXL3 LPA LPAR4 LRBA LRIG3 LRP1 LRP1B LRP2 LRP6 LRRC10 LRRC25 LRRC3B LRRTM1 LRRTM3 LSG1 LTBP4 LYN MAGEB18 MAGEB6 MAGEC3 MAJIN MALT1 MAML1 MAP2K1 MAP2K2 MAP3K1 MAP3K11 MAP3K12 MAP3K13 MAP3K14 MAP3K15 MAP3K2 MAP3K3 MAP3K5 MAP3K6 MAP3K7 MAPK12 MAPK13 MAPK7 MAPK8 MAPK8IP1 MAPK8IP3 MAPKAPK5 MARCHF7 MARF1 MBL2 MC4R MCHR2 MCRS1 MDH1 MEF2C MEI1 MEIS2 MELTF METTL25 METTL2B MICAL3 MIDEAS MIP MKI67 MKNK1 MKNK2 MKRN3 MLIP MMADHC MMP25 MMS22L MNT MPP4 MRPL50 MRTFB MSL2 MSTO1 MTCL2 MTHFD2L MUC12 MUC16 MUC2 MUC4 MUC5AC MUC5B MYADML2 MYBPC1 MYCBP2 MYD88 MYH2 MYH8 MYLK MYO16 MYO18A MYO1F MYO5B MYO7A MYO7B MYOCD MYSM1 MYT1 NAA25 NAA60 NAE1 NAT2 NAV2 NAXD NCAM2 NCAN NCOA6 NCOR2 NDFIP1 NDST3 NECAP1 NEK1 NELL2 NF1 NFATC1 NFATC3 NFATC4 NFKBIB NFKBIE NHS NIBAN2 NIT2 NLRP11 NLRP12 NMRK1 NMT2 NOL6 NOL9 NOMO1 NOSTRIN NOTCH1 NOTCH2 NOTCH3 NOTCH4 NPBWR1 NPC1 NPFF NRG3 NRP2 NRXN3 NSD1 NSDHL NTM NUMB NUMBL NUP133 NUP155 NUP160 NUP98 NXF1 NYAP2 OAS3 OBSCN OBSL1 ODAD1 OR10AD1 OR10AG1 OR10H1 OR13C4 OR1I1 OR2C1 OR4Q3 OR51B2 OR8H2 OR8H3 OSCP1 OTOF OTOP1 OTUD7A P3H1 P4HA3 PABPC1 PADI3 PAGE3 PALB2 PALMD PANX2 PAPLN PARD3B PASK PBRM1 PCARE PCDH10 PCDH15 PCDH18 PCDHA6 PCDHB1 PCDHB2 PCIF1 PCLO PCM1 PCSK1 PCYT1B PDE10A PDE1A PDE4D PDGFC PDIA4 PDS5B PDZD8 PEG3 PELI2 PELI3 PER3 PES1 PFKFB4 PGAP1 PGD PHACTR2 PHF12 PHF2 PHKA1 PHLDB2 PHLPP2 PIDD1 PIGO PIK3CD PIK3CG PIK3R2 PIK3R3 PIK3R5 PIM1 PIWIL3 PKP4 PLA2G4C PLA2G4D PLA2G4E PLA2G4F PLCB3 PLCD1 PLCD3 PLCE1 PLCG1 PLCH1 PLCL2 PLEC PLEKHA2 PLEKHA3 PLEKHM3 PLLP PLPP4 PLTP PLXNA2 PLXNB1 PLXNB3 PNLIPRP1 PNLIPRP2 PNOC POLR1A POLR3GL POSTN POT1 POTEH POU2AF1 PPFIA2 PPL PPM1B PPP1R12B PPP3CC PPP3R2 PPP5C PPRC1 PRAG1 PRAMEF1 PRAP1 PRC1 PRDM1 PREX2 PRG4 PRICKLE1 PRKACB PRKCA PRKCG PRKDC PRMT2 PRMT5 PRMT7 PRMT8 PRMT9 PROSER3 PROZ PRR12 PRRC2B PRRT4 PSEN1 PSG1 PSME4 PTAFR PTCD2 PTEN PTK2B PTK7 PTPN14 PTPN23 PTPN5 PTPN7 PTPRB PTPRD PTPRH PTPRK PTPRR PTPRZ1 PWP1 PXK PXMP2 PYGB RAB5A RAB5B RAF1 RAI1 RANBP2 RAP2B RAPGEF1 RAPGEFL1 RARG RASA1 RASGRF2 RASGRP3 RB1 RBM28 RBMS1 RBMX RBP3 RBPJ RBPJL RCC1 RECK REEP4 REL RESF1 RFNG RFTN1 RFX3 RGS4 RHOXF1 RIMBP2 RNF130 RNF157 ROBO2 ROS1 RPGRIP1 RPS6KA3 RPS6KA5 RPTOR RRAGB RREB1 RTN2 RTN4RL2 RYR1 RYR3 SALL3 SAMD9 SAMM50 SARDH SART3 SBNO1 SDK1 SDR16C5 SEMA3A SENP6 SERINC1 SESN2 SETD1A SETD1B SETD2 SETD4 SETD5 SETD6 SETD7 SETDB1 SETDB2 SEZ6 SF3B1 SFRP1 SFTPA2 SFXN5 SGIP1 SGSM2 SH2D6 SH3BP1 SH3KBP1 SHC2 SHMT1 SHROOM2 SIAH2 SIGIRR SIGLEC9 SIN3A SIPA1L1 SIPA1L3 SLAMF6 SLC12A3 SLC12A4 SLC13A1 SLC16A4 SLC17A2 SLC22A11 SLC22A5 SLC23A3 SLC26A5 SLC27A4 SLC28A1 SLC2A9 SLC35F2 SLC35F4 SLC35G5 SLC4A10 SLC5A1 SLC5A7 SLC6A11 SLC6A7 SLC9A4 SLC9A5 SLCO3A1 SLIT2 SLITRK2 SLTM SLX4 SMARCA2 SMG1 SMOC2 SMR3B SMURF2 SMYD1 SND1 SNED1 SOCS1 SORBS1 SORL1 SORT1 SOS1 SOS2 SP140L SPATA20 SPATA24 SPATA31D1 SPEM2 SPEN SPTB SPTBN5 SRCAP SRP54 SRRM2 SRRM3 SSC4D SST ST6GAL2 STAG1 STAG3 STAT1 STAT4 STAT6 STC1 STK32B STK32C STMN4 STRIP2 SULF1 SULT1C3 SWAP70 SYK SYMPK SYNE1 SYNGR2 SYNPO TACC2 TAF1 TAF1B TAF1L TANC1 TANK TAS1R1 TAS1R2 TAS2R7 TASOR TBK1 TBL1XR1 TBP TBX22 TBXT TCF4 TCN2 TECTA TEKT4 TEKTL1 TENM1 TENM3 TENM4 TERF1 TET2 TEX15 TFAP2A TFDP2 TGFB2 TGM4 THAP7 THOC2 THRAP3 THSD7A THUMPD3 TICAM1 TIE1 TIGD6 TIRAP TLL1 TLL2 TLR10 TLR2 TLR3 TLR4 TLR5 TLR6 TMC6 TMEM117 TMEM131L TMEM132D TMEM14B TMEM229A TMPRSS13 TMPRSS15 TNFAIP3 TNFRSF11A TNFRSF14 TNRC18 TNS1 TNS2 TOLLIP TOP1MT TP53 TP53BP2 TP53RK TPP1 TPST2 TRAF2 TRAF3 TRAF4 TRAF5 TRAF6 TRAF7 TRARG1 TRIM16 TRIM37 TRIM41 TRIOBP TRIP12 TRPC7 TRPM6 TRPV3 TRRAP TSHZ1 TSHZ2 TSPAN12 TSPAN33 TSR2 TTC27 TTC29 TTC33 TUBGCP6 TUT4 TXNDC11 TXNL1 TXNRD3 TYROBP TYW3 UBB UBE2Q1 UBE3C UBN1 UBR4 UGDH UGT1A8 UGT2B11 UGT3A1 UHRF1 UNC50 UNC79 UNC80 UPF1 UPF3B URGCP USH2A USP19 USP24 USP6 UTP3 UTP4 VAV1 VAV3 VGLL3 VIT VPS11 VPS13A VPS36 VPS4B VSX2 VWA5B2 VWA8 WAC WARS1 WBP2NL WDFY3 WDR11 WDR31 WDR87 WWC2 XKR4 XPC XPO1 YBX1 YIPF5 YLPM1 ZC3H7B ZC3HAV1 ZCWPW1 ZDHHC15 ZFAND4 ZFHX3 ZFHX4 ZFP14 ZFP37 ZFP91 ZMYM2 ZNF107 ZNF112 ZNF133 ZNF19 ZNF236 ZNF25 ZNF324 ZNF365 ZNF423 ZNF451 ZNF496 ZNF500 ZNF558 ZNF562 ZNF568 ZNF608 ZNF629 ZNF665 ZNF716 ZNF728 ZNF74 ZNF804A ZNF808 ZNF90 ZNFX1 ZP2 ZSCAN1 ZSCAN22 ZXDB
